Paper: PMC11495453
Source: Rummagene, which extracts columns of genes from supplementary tables. Genes are given as human symbols even where the study used another organism, and not in the table's order.

Column: APJCP-25-2929.nxml-Table_1-Gene_Symbol
Genes (12): VDAC1 VDAC2 PPIA EIF2S1 PGK1 TUBA1C TPI1 ENO1 HIF1A PSMD14 LDHA RAN
